Gene lists read by software from the paper's tables and supplementary files (Rummagene). Names were converted to human gene symbols, whatever the organism studied; row order is not kept.

Genes (5): CYP1A1, CYP1A2, CYP2A6, CYP2E1, CYP3A4
Column: jbr-24-03-223.nxml--Isoform
Caption: the functional P450 enzymes which were critical for the BDE-99 metabolism. As shown in **Table 3**  Metabolic clearance rate of BDE-99 by human cytochrome P450 isoformsCYP1A1CYP1A2CYP2A6CYP2E1CYP3A4Control

Paper: PMC3596558
